Paper: PMC3554589
Source: Rummagene, which extracts columns of genes from supplementary tables. Genes are given as human symbols even where the study used another organism, and not in the table's order.

Column: pgen.1003242.s006.xls-Sheet1-Table_S3_Genomes_used_for_experimental_validation
Caption: results are listed in Table S2 and genomes used for validation are listed in **Table S3**  Genomes used for experimental validation.(XLS)  Click here for additional data file
Genes (32): CBX3, CKS1B, DHFR, FAM133B, GAPDH, GCSH, GNG10, HNRNPC, ITGB1, KRR1, LAPTM4B, LYSET, MATR3, MFF, MIER1, POLR2C, PRELID3B, RAMAC, RPL13A, RPL18A, RPL21, RPL29, RPL3, RPL36A, RPL41, SARAF, SDHC, SKA3, SMS, TYRO3, UQCR10, ZNF664

Column: pgen.1003242.s011.xls-Sheet_1_-_Table_1-Table_S8_Genotypes_of_two_parent-offspring_trios
Caption: trios from the 1000 Genomes Project, finding that no analyzed retroCNVs violated Mendelian inheritance (**Table S8**)  Genotypes of two parent-offspring trios.(XLS)  Click here for additional data file
Genes (36): CACNA1B, CBX3, CKS1B, DHFR, FAM133B, FBXL5, FOXK2, GAPDH, GCSH, GNG10, HNRNPC, ITGB1, KRR1, LAPTM4B, LYSET, MATR3, MFF, MIER1, POLR2C, PRELID3B, RAMAC, RPL13A, RPL18A, RPL21, RPL29, RPL3, RPL36A, RPL41, SARAF, SDHC, SKA3, SMS, TMEM126B, TYRO3, UQCR10, ZNF664

Column: pgen.1003242.s005.xls-Table_S2-Table_S2_Coordinates_of_retrotransposed_genes_and_their_insertion_sites_hg19
Caption: retroCNVs with known insertion loci is acceptably low (15.6%; validation results are listed in **Table S2**)  Coordinates of retrotransposed genes and their insertion sites (hg19).(XLS)  Click here for additional data file
Genes (87): ACTR10, ANO5, ATP6V1G1, ATP9B, ATRAID, BAIAP2L2, BCLAF1, BRK1, CACNA1B, CAPN2, CBX3, CCDC146, CCDC66, CHD7, CKS1B, DHFR, ECHDC2, EIF3M, EMID1, EXOC4, EXOSC8, FAM133B, FBXL5, FEZ2, FOXK2, FTSJ1, GAPDH, GCSH, GNA11, GNG10, GNPTAB, HMSD, HNRNPC, IPO9, ITGB1, KRR1, KRTCAP2, LAPTM4B, LYSET, MATR3, MED6, METTL21A, MFF, MIER1, MTCH2, MYO7A, NBPF15, NDUFS1, NFU1, OVCH2, PCOLCE2, POLR2C, PPP1R21, PPT1, PRELID3B, RAMAC, RBM3, RPL13A, RPL18A, RPL21, RPL29, RPL3, RPL36A, RPL41, RPS26, RSPO1, RXYLT1, SARAF, SDHC, SIKE1, SKA3, SMAD4, SMS, SP8, SPTLC1, SSBP2, STEEP1, STIP1, THOC2, TMEM126B, TYRO3, UQCR10, UQCRC1, UVRAG, WAC, ZNF14, ZNF664

Column: pgen.1003242.s005.xls-Table_S2-Unnamed_10
Genes (20): ADGRE3, ANK2, CCDC32, CDC123, CFAP276, DCAF6, DDX10, ENOX1, GPBP1, IL6ST, IPO11, PLEKHA7, PSMA8, ROCK2, RPA1, RPS6KA2, SBF2, SLC35F1, TXNRD1, ZSWIM6
